Paper: PMC4721536
Gene lists read by software from the paper's tables and supplementary files (Rummagene). Names were converted to human gene symbols, whatever the organism studied; row order is not kept.

Column: main.nxml--Gene
Caption: indicated the involvement of >35 genes in the development and progression of pituitary neoplasias (**Table 1**)  Genetic abnormalities identified from human studies to be associated with pituitary neoplasiasAIPYoung onset sporadic pituitary macroadenomasBMP-4SomatotrophinomasProlactinomasCASP8CCNA2CCNB1CCNB2CCND1CCNE1MEN1 patients without MEN1, CASR or HRPT2 mutationsCDH1CDH13CDKN1ACDKN1BCDKN2ACDKN2BCDKN2CDAPK familyFGFR2FGFR4GADD45BGADD45GGNASHMGA-1HMGA-2LGALS3CorticotrophinomasMEG3MEN1Young onset sporadic pituitary adenomasMGMTPLAGL1PRKAR1ANon-functioning adenomasPTAGPTTG1RAS familyRASSF1RASSF3RB1CarcinomaSOCS1SOX2TP53Atypical corticotrophinomaUSP8
Genes (34): AIP, CASP8, CCNA2, CCNB1, CCNB2, CCND1, CCNE1, CDH1, CDH13, CDKN1A, CDKN1B, CDKN2A, CDKN2B, CDKN2C, DAPK1, FGFR2, FGFR4, GADD45B, GADD45G, GNAS, LGALS3, MEN1, MGMT, PLAGL1, PRKAR1A, PTTG1, RASSF1, RASSF3, RB1, RHBDD3, SOCS1, SOX2, TP53, USP8
